Paper: PMC12211194
Source: Rummagene, which extracts columns of genes from supplementary tables. Genes are given as human symbols even where the study used another organism, and not in the table's order.

Column: 12967_2025_Article_6763.nxml-Table_1-gene_symbol
Genes (28): RAD54L2 PDLIM5 CHCHD10 ENAH ADAMTS13 LIFR GPC3 EPB41L5 SLC7A2 UGP2 PTGR1 CPSF6 ASPH MFSD2A SQSTM1 G6PD NSD2 FGGY TKT FADS2 H4C5 HMGCS1 ACTN4 C1R ROBO1 H1-2 MCM7 ZDBF2
